Paper: PMC5941490
Gene lists read by software from the paper's tables and supplementary files (Rummagene). Names were converted to human gene symbols, whatever the organism studied; row order is not kept.

Column: 12864_2018_4711_MOESM2_ESM.xls-Table_S7-Unnamed_3
Caption: million reads retained from the forward and reverse read after quality filtering (Additional file **2**)  Tables S1 – S7. Additional data from analyses that were too large to fit on a single page are given as Excel speadsheets. (XLS 4168 kb)
Genes (1364): GYS2 NME2 SNCAIP RICTOR PRRG3 DPCD LSMEM1 ARFRP1 LIMA1 ADRA2C ETNK2 NEIL3 MOB4 RNF2 PSMC5 RAB9A RNF141 B3GALT1 WDR41 NMNAT3 MSX2 PRKAB2 DFFA HMGB1 PPTC7 ASB13 MIGA2 ATG14 ATP1B4 RPS6KC1 DUSP14 SST ELOC LRRC55 ERCC6 SLC16A12 SMYD2 CDC42 SLC7A14 FRS3 VWA2 PISD GARRE1 DRG1 AMMECR1L EEIG1 KLHL10 FAM162A DNAAF2 TSHB HACD1 DNAJC21 MFAP3L NKAIN4 ANKRD60 GP9 RANBP3 ARMC6 PSMF1 TOR1AIP2 IL21 RNF144A F3 AUH NDUFAF1 ATP13A1 MPZL2 EIF3I CHP1 TNFAIP2 NAA30 POLR3H COMT FARS2 DUSP1 LRRC75B AURKAIP1 RPL13 IAH1 MMGT1 SPDYA RIPOR3 RAD1 TNFSF13B CNOT10 TPCN1 PPP1R27 CAV3 CDT1 RAB43 ACAT2 SF3A2 GINS2 CD82 PAIP1 BACH2 CYB5D2 USE1 CMC2 CACYBP PRRX2 CTNNBIP1 SEC13 PRDX1 GUCA1B SUMO2 GCGR SLC5A3 TMEM229B COQ8A HMOX2 KRR1 RERGL GLRX5 EIF3F SDHB TRAPPC2 COMMD4 NUP37 FOXRED1 GOLGA5 FADD POLR2E ARRDC1 SLC35C1 CYP7B1 LINS1 PARD6A CRYAA WDR45B SOST MYL2 EFEMP1 C1QTNF5 SLC1A1 HMX2 PTGER4 NXPH1 TTL ZMAT3 NPY TSTD2 MYMK CHTF8 NMB SPAG16 FAF2 STMN4 DHX33 RFC5 EXOSC9 RFLNB TAFA4 HSPB7 B3GALNT2 CTSV APMAP FAM163A LRRC3C BAMBI NDUFB3 SRCIN1 STX12 ELAC2 MARVELD3 ERLIN2 BHMT PRADC1 ASXL1 CNRIP1 PAIP2 ZMAT5 SCHIP1 GPBP1 GUCA2B PHF6 CNOT8 KIAA1210 SSR2 LSM14B CWC27 PHB1 UPP1 MAP7D2 GMPPB RBM25 ELK3 ENKUR KCTD21 MRPS11 PCTP NTNG1 DENND10 MB CSTA CD28 CEBPG B3GALT6 MRPS27 EMP2 TMEM216 YKT6 CEP57 POLR1F IYD DNAJB4 RILP BARX2 HPS3 LLPH DNAJC10 IKZF3 CEP85L RGS8 ACY1 SLX9 DMGDH SRBD1 INO80C ODC1 EAPP CLDN11 LRRC30 IP6K2 RASD1 MTMR12 BLZF1 APBB2 FSD1L UTS2 ATP1B3 MAFK CRYBB1 TSLIG3B MOS TOGARAM2 ACADS RAB17 SLC25A1 CCL4 SENP1 DCAF1 SLC10A4 GPA33 LYRM1 OXGR1 AIFM1 PEX13 ALKAL2 HES5 ANAPC16 CPOX CEP63 SEC62 TTC9 NQO1 NT5M SLC52A3 KIFBP EXOC3L4 KCTD14 DAW1 PDCD5 PARVG TNFSF15 NTS SMU1 COX6C SCARA3 YIPF7 PLRG1 ANXA8 HUS1 EGFL7 FAM167A CTTNBP2 GTPBP2 HACD2 THAP4 GTF2E2 ACAT1 SENP5 PEX12 HES4 FBXO43 SLC25A19 NCLN TEKT3 KHDC4 LYVE1 DUSP5 TNFAIP6 TMPRSS9 OPRL1 GPATCH3 CBX8 CWF19L1 SCAMP1 RBM19 NLK HTR5A THPO LHX5 FSTL3 SERHL2 ANGPTL7 HSDL2 HNRNPH3 VSTM5 SLC35B1 IFFO2 HOXB5 RPL27 ARL2BP TRIP13 APOD GPC1 TRMT1L RHBDD1 SLC38A7 ISX DDOST CNKSR3 SIX6 HAGHL HYAL2 HERPUD2 DCTN6 SLC60A2 STAP1 ATP6V1G1 GJB1 COX7A2L TAGLN GPR39 METTL25B TOR4A KIAA0930 DDO STXBP6 HOXC6 ODAD4 MRAP2 MAD2L2 AMFR MTUS1 C8B BCAT1 TXNDC11 FHL1 DNAAF19 DNASE1L3 UBE2T TSEN15 CCNG2 VSTM4 PIK3R6 CUEDC1 RNF207 EIF2S1 GSTK1 MZT1 ZNF106 RPP30 TNNC2 ZMPSTE24 SEC61G POLR2F STARD10 CEP44 CCNB3 RNF152 APOA4 KIAA1143 NOC3L ARL6IP5 METTL5 SSTR1 DCAF7 IRF6 FABP5 TICRR TEX30 NSMCE4A RCC1 RPL29 TMEM135 BORA SENP8 ADI1 PIBF1 NR1H3 BPNT2 SIRAL1 PJVK CPAP CERKL DAP3 PAXIP1 NRROS ANKS6 DUSP29 ATP6V1G3 CSTB DESI1 LDLRAP1 RND2 RBM47 CLTA FADS6 AMD1 NPY1R ATG7 TIPE3 NPTX1 VIPR2 RAD51D TSPO CCKAR ARID4B ING4 GABRP TINAGL1 TM2D3 SYCP3 PDPR FAM162B CGA BSG MACROH2A2 MDH1 MAK16 RPS3A NR6A1 CRYAB LRRC8D PRCC TRMT61A SGCB JCHAIN PDLIM4 ATOX1 ATP6V1D TMEM154 MTCH2 DUSP28 KCTD10 RGS1 RHOV ADGRF5 KAZALD1 LIN7B NBR1 ENTPD5 SPG11 TTPA NUBP2 ARFIP2 RAB3IL1 PDE10A GJC1 SLC26A7 AZIN2 CALCA GPR83 CRK RAMP2 LRRTM1 STRAP CALHM5 SLC26A9 RPF2 GNA13 ATP5PB OR5AS1 PRELID1 EIF4E2 TNFRSF10B NUDT1 RND3 FBXO5 BNIP3 HSPB8 RRAS2 MICU3 NIPAL4 ZP1 PRPH2 OR52L1 TMEM45A TYRP1 SLC67A1 C1QTNF6 NPHS2 TMEM171 WFDC1 MEOX1 FGF19 TAFA3 ATF1 COX17 CD40LG TMEM60 BHLHE40 PHETA2 NCEH1 PSMA2 BEST4 SLC30A8 OTX2 ELMOD1 BPNT1 CLEC3A PEX14 SUCLA2 ANKRD33B AHSG UBAP1 SEMA7A ARHGEF39 ASB2 RECQL5 GMFB COA7 DPM2 NEMP1 CEP104 CFAP58 PDE6G EHHADH MAD2L1 RNFT1 ALKBH8 FIBCD1 TBCA FAHD1 TREM2 LIMD2 MRPS14 UBE2J2 POLE2 GCNT1 THBD BCL10 ABI3 RPS16 PRRG1 TWIST2 STX19 GPR35 RIC3 TMCC3 R3HDML COMMD2 RGS16 RPE65 TMED8 IFI6 MYBBP1A CCN2 BAG2 RBP5 SNCG BRIP1 KCNA10 ATF7 TMEM120B ACTR1A ACP1 NNT ICMT L2HGDH STX16 AIP ATXN7 METTL13 DCSTAMP MB21D2 CNTFR POLRMT SOX9 ESM1 RPS25 BMI1 BCO1 POLR1E MMRN2 MCMDC2 DEDD NDE1 CISD2 UGCG HDAC11 ALDH7A1 DHCR7 RTN4R SLC38A6 AFMID B3GNT6 TMEM144 RNMT IAPP MSGN1 FOXN1 CLDN1 SQLE GREM1 FKBP8 NANOG SNF8 LMO1 TLNRD1 CD44 CCDC124 HPS1 VAMP4 LONP1 KLHL8 RBBP5 CCDC27 OTULIN LRR1 MTF1 RABL2B BRAT1 CTSA DLEC1 SIX4 XRCC3 HAUS2 EIF4EBP1 TMEM17 DNAJC11 CAMTA1 INHA COMMD9 BEND6 SLC25A33 PNLIP STUB1 KLHDC8A SNX7 CEP162 TMEM33 METTL6 BFAR PPDPF ALDH18A1 MCUB GORAB DGKE SRRD SMPX BET1 HOXD4 CRYBA1 NINJ1 BUD23 SLC25A15 STAR MPPE1 OPRM1 DHFR FAM3D TRNAU1AP SLC35F1 MGP TFB2M SNRNP35 UTP23 CMC1 SMPD2 STARD3 PRDM10 JMJD8 PRNP QDPR CHST13 SBK1 KEL AIFM3 FKBP3 TSPEAR FTH1 MAU2 TBCCD1 CST7 UCHL1 PDYN FGF23 STX11 ULK3 B3GNT7 ALOX5AP PSME3IP1 AIDA KLF12 ANKRD54 QPCT ORAI2 TANGO2 OSCP1 PPP6C C1QTNF3 LUM COPE SLC60A1 MBIP TRA2B TMEM106C CHMP4B TXLNG BORCS8 DRD4 DBX1 SPRY3 TM4SF18 GFM2 LARP6 AICDA FSD2 SPART RNF113A GDNF GPX3 NHERF2 GINM1 ATAD1 NRG3 CBY1 TMEM47 LPAR3 YARS2 GPR26 DEGS1 HTR2A RGS2 SUPT6H SUSD3 RPAP1 SET ADRA2B TUBGCP4 HBG2 PPP1R14D ADORA2B RLN1 PDHA1 SYF2 RAN DRGX FGFBP1 PPP2R3C MFAP1 SAMD7 FAM180B ABCF2 ATF3 WASF2 DPH5 UTP18 UVSSA NT5E PKP1 OXNAD1 UPK3A PDGFRL OVOL2 TMEM94 MYOZ2 PPM1L CPSF4 MAPT PSKH1 NUBP1 SPINT1 CENPI VGLL2 CAPN13 SMIM5 GTPBP4 RETSAT SRFBP1 LAMP2 NAPB METRNL ZCCHC9 YPEL2 GSS NTMT2 CA12 RASSF6 HTATIP2 CALHM6 MMD RFX8 GALM HENMT1 BLOC1S5 TMEM79 CLPS EFHC2 DOHH GOLPH3 GID8 MPZL3 FBXO25 IFT27 PHF13 DYNLT1 RASL12 MRPL51 UBE2V2 SLC25A17 ZBTB16 NDUFB5 POC5 KCTD4 LANCL2 TCF7 CACTIN SURF4 NHP2 AP1M1 BTG4 PAQR7 ZFAND2A HRH1 ENPP6 LPAR1 C1QTNF2 TRAPPC2L CHST15 AVP NRF1 CYB5R3 RPS8 NUS1 PODXL NMBR NMD3 CEP19 PSMD6 ALDH4A1 SUPT7L CAMK1G FABP7 DIRAS1 IRF2 ACKR5 TMF1 PSTPIP2 CCDC85C NTSR1 RAB14 HACL1 NSUN6 NCBP1 MCRS1 MAMDC2 CETN1 DPY30 SYNGR3 DUT PROCR TFDP2 TOR3A NDUFS8 OTUD6B TEKT2 CTNNBL1 SEC61B TIMM10 HYPK RIC1 TAF13 EPM2A F11 ADCY8 UCK2 HOXD10 FBXO8 STX2 ADORA1 RER1 AHSA1 FCRL2 DMRT3 EME1 ODF1 OIP5 SMARCAL1 BOD1 CNIH1 AQP11 MIOS PKNOX1 DDX20 MKS1 DNAL4 COPS5 SLC25A37 TMEM69 TMEM258 PTEN FTSJ3 DTD1 NEU2 ANKS3 TRAPPC3L DCUN1D5 RNF44 AKAP14 CMKLR2 DCUN1D3 NME5 STRA8 PHF19 FAM199X CPB1 TMEM222 CYP20A1 JOSD1 H2AZ1 MATK NOD1 SIRT3 IPPK NUDCD3 WEE2 PSMC3 TMEM41A AASDH MLNR PCNA STX18 MED22 CPLX2 CHODL CUTC SPC25 ILDR2 IKZF5 VRTN SAXO2 KLHDC2 COPS7A MED21 COLEC10 WDR75 RAD9B BORCS5 PICK1 UBXN4 SUV39H2 NPBWR2 MBOAT4 MYOG CTH MTHFR RRP15 SMIM20 KIAA0513 VTI1B KCTD8 STEAP4 ACTL6A ZNF639 DDX18 ZNF804B ARL1 NCS1 GTF2B ITGB8 GJA10 PCBD1 RAB33A CDKN1B RELL2 CDX1 MEMO1 S1PR1 TTC8 GPRC6A GTF2H5 INS PDGFC SPTSSB TUBE1 RHOB FAM149B1 SARDH ECM2 DCTN5 GJB6 ARIH1 MED6 NOP16 GATA5 LSM10 DECR1 CCM2 DNAJC8 CLDND1 DOLPP1 ARL4C RASSF9 WNT9A ANP32B SLC36A1 SLC25A47 HOXD11 HPCAL4 GABPA ASTL ITPRIP PRR16 GUCY2C FAM180A XBP1 STING1 RASL11B TSPAN10 CYP2R1 CDH22 MAMLD1 RAB12 GADD45A OAF HBEGF ANKS4B GDF2 CFL2 SLC25A42 ZDHHC22 ALG1 ORC4 SERPINI1 NUDT7 COMMD8 AP5Z1 IP6K3 VWC2 GBA2 SMOX CALML4 NSA2 ABCD3 SZRD1 LDHD SKAP2 AK8 TCHP STC1 PEX10 AMN1 RAB27A GPR161 IL4I1 LPP PRMT3 SERPINB5 LURAP1 MSTN UTP11 KCTD3 PPIL6 GIPC2 MIS18A SLC2A12 PGD CWC25 ASB1 FYTTD1 CHAMP1 TEF SLC16A4 PLEKHD1 KCNK9 KCNE2 MEPE DLEU7 SLC7A6OS TMEM240 HAPLN3 PLEKHG1 NUP35 APOA1 RERG OSTC CSF3 HLA-DMA TBXT PLAAT1 ETF1 MBD3 GCSH LMOD1 UBXN2A ACOT8 PKIA CTSZ DIPK1C ADAP2 CDKL1 DGCR6 RAB1A ABCB7 ID2 TPTE2 ATP5MC3 MGLL KLF5 PENK FHL3 RIOK2 GEMIN6 CCDC63 NRSN1 RNF32 MAFG GAL TSPAN2 PLCXD3 PXDC1 CRTC1 WDR82 MGME1 HGD LMX1A RBM48 NR0B2 TNFRSF9 TPGS2 FAM193A HORMAD1 OIT3 RPA2 HTR2B PNP DDX6 RAB6A IQCB1 IFT88 PLA2G4A IDO2 MOGAT2 MIF DDB2 ORM1 METTL2A COXFA4 KCNE3 SUMO1 MRTO4 NAPG HMBS PAMR1 STRA6 YPEL5 TSPAN8 RGS7BP SEC22B POR ORMDL3 METTL22 RASL10B RAB33B NXPE3 DNALI1 COPS4 RSPRY1 SOAT1 RPS14 ALDH6A1 FSBP ITGB1BP2 DNAJC9 PDC PGC GLIS3 PLBD1 UBE2I CIB2 KLF13 CNP EEA1 BAG1 CDC20 HTR1E PRSS23 MUL1 AADAT NPLOC4 MAFF PDZD11 TNNC1 CYGB MRPS17 TSR3 LYPLA2 WBP1L DNAJC15 RD3 GBE1 ZNF451 RCC2 SNAP47 TRIM55 CCDC134 DEAF1 NIPAL1 EIF5 FLAD1 SLC25A46 WASHC5 DBNDD2 IFITM5 ADRA1A DNAJC5 LRRC39 SOX18 NOA1 TTYH3 CCNI2 RFLNA RPL6 GRPEL1 AGMAT AASDHPPT ANTKMT PITRM1 AREG SGO1 IBA57 ZNF507 UEVLD GTF2E1 DCK KLHDC3 SLC66A1 RAB30 AGGF1 SAMD15 PSMB4 PLEKHF1 CSRNP1 SLC2A5 UBL7 PTDSS1 VPS33B ITPA AXDND1 CAVIN4 SLC2A6 PMPCA SACK1A MATR3 PDE6H SPICE1 CCDC47 LRPPRC FAM91A1 SPATA6 TMEM41B TPRG1L SMIM8 LIN52 EIF3M NMRK2 ASB4 PPIC RMDN1 SLC35F5 YWHAH A4GNT TMEM230 POGLUT3 LARP7 C1QTNF7 SNAP23 RPP40 ANKRD10 GLOD5 MILR1 GPR119 AGR2 EFCAB6 PSPH ZRANB1 HSF4 EIF3L ALKBH4 DLGAP5 WDHD1 SLC35B3 DEPDC7 NBL1 TMEM138 STOML3 MICU2 CPT1A SGMS2 MRM3 BDH2 TEX264 ABHD5 TTI2 RNF215 ZFYVE19 OSTF1 INTS8 CLDN8 CCDC126 TAAR5 NXNL1 KCTD20 CCNO TAF9 CABP4 OARD1 SNAI1 ZBTB41 DMAP1 VOPP1 CEP41 N4BP2L2 MTFR2 ZP3 OSMR BTG1 ADPGK HSPA13 ELL2 SH2B3 CIDEC CGRRF1 DHRS3 ATG3 EEF1AKMT1 ARC RPAP2 HMGN1 ZCRB1 ISM2 COPB1 TRMT6 FXYD6 SS18L1 TMLHE GDAP1L1 MRPL46 MCM4 DHRS11 KIAA0232 CNOT2 DPYS UBE2H PDAP1 C1GALT1 SMTNL2 ST6GALNAC6 SDAD1 MRPL20
